Paper: PMC11942003
Gene lists read by software from the paper's tables and supplementary files (Rummagene). Names were converted to human gene symbols, whatever the organism studied; row order is not kept.

Column: genes-16-00289.nxml-Table_A1-Gene
Genes (6): ABCA1, LCAT, LIPA, MANBA, NEU1, SMPD1

Column: genes-16-00289.nxml-Table_A3-Gene_name
Genes (13): APOE, BAG3, BEX5, CAPN12, DPY19L3, MYH3, NPC1, SACS, SIPA1L3, TAF5L, TNK2, VHL, ZNF532
